Gene lists read by software from the paper's tables and supplementary files (Rummagene). Names were converted to human gene symbols, whatever the organism studied; row order is not kept.

Genes (24): HNRNPA3, PARP1, HNRNPK, YBX1, HNRNPDL, NFIC, VIM, PCCA, PC, CPS1, PCCB, MCCC2, DDB2, ACACB, ACACA, CMAS, RPL8, HMGB1, RPS8, HMGB2, HRNR, MYH9, DDB1, PGLYRP2
Column: jci-135-188083-s222.pdf-0-Unnamed_0

Genes (9): MGMT, RPL17, RPL24, HMGA1, RPL29, SUB1, CIRBP, RPS27A, SRSF3
Column: jci-135-188083-s222.pdf-1-RPL19

Genes (7): ALB, AFP, APOF, TTR, HNF4A, DPP4, CPS1
Column: jci-135-188083-s222.pdf-2-Hepatic_differentiation_maker

Genes (13): IFNB1, CXCL11, IFNL1, TNF, IFNG, IFNL3, IFNA1, CXCL9, IL6, IL1B, IL12B, CCL4, CXCL10
Column: jci-135-188083-s225.xlsx-Fig_S6A-Unnamed_0

Paper: PMC11996887
